Paper: PMC13507183
Source: Rummagene, which extracts columns of genes from supplementary tables. Genes are given as human symbols even where the study used another organism, and not in the table's order.

Column: v1.xml-Table_1-Compound
Genes (7): C5, C9, C3, C2, C4A, C7, C6
